Paper: PMC12379242
Source: Rummagene, which extracts columns of genes from supplementary tables. Genes are given as human symbols even where the study used another organism, and not in the table's order.

Column: 41598_2025_Article_17255.nxml-Table_1-Gene
Genes (11): AKT1 ALB EGFR ESR1 GAPDH HSP90AA1 MMP9 PPARG PTGS2 SRC TNF

Column: 41598_2025_Article_17255.nxml-Table_3-Target
Genes (10): AKT1 ALB EGFR ESR1 HSP90AA1 MMP9 PPARG PTGS2 SRC TNF
